Paper: PMC10235772
Source: Rummagene, which extracts columns of genes from supplementary tables. Genes are given as human symbols even where the study used another organism, and not in the table's order.

Column: Table2.xlsx-Sheet1-gene_name
Caption: Click here for additional data file
Genes (202): ARB2A, ATOSA, ATOSB, C21orf140, CFAP144, CIMIP2A, CIMIP2B, CIMIP2C, EEIG1, EEIG2, ENTREP1, ENTREP2, ENTREP3, FAM107A, FAM107B, FAM110A, FAM110B, FAM110C, FAM110D, FAM111A, FAM111B, FAM114A1, FAM114A2, FAM117A, FAM117B, FAM120A, FAM120AOS, FAM120B, FAM120C, FAM124A, FAM124B, FAM131A, FAM131B, FAM131C, FAM133A, FAM133B, FAM135A, FAM135B, FAM13A, FAM13B, FAM13C, FAM149A, FAM149B1, FAM151A, FAM151B, FAM153A, FAM156A, FAM156B, FAM161A, FAM161B, FAM162A, FAM162B, FAM163A, FAM163B, FAM167A, FAM167B, FAM168A, FAM168B, FAM169A, FAM170A, FAM170B, FAM171A1, FAM171A2, FAM171B, FAM174A, FAM174B, FAM174C, FAM177A1, FAM177B, FAM178B, FAM180A, FAM180B, FAM181A, FAM181B, FAM184A, FAM184B, FAM185A, FAM186A, FAM186B, FAM187A, FAM187B, FAM193A, FAM193B, FAM199X, FAM204A, FAM209A, FAM209B, FAM20A, FAM20B, FAM20C, FAM216A, FAM216B, FAM217A, FAM217B, FAM219A, FAM219B, FAM220A, FAM221A, FAM221B, FAM222A, FAM222B, FAM227A, FAM227B, FAM228A, FAM228B, FAM229A, FAM229B, FAM234A, FAM234B, FAM236A, FAM236B, FAM236D, FAM237A, FAM240C, FAM241A, FAM241B, FAM24A, FAM24B, FAM25A, FAM25C, FAM25G, FAM32A, FAM3A, FAM3B, FAM3C, FAM3D, FAM43A, FAM43B, FAM47A, FAM47B, FAM47C, FAM47E, FAM47E-STBD1, FAM50A, FAM50B, FAM53A, FAM53B, FAM53C, FAM76A, FAM76B, FAM78A, FAM78B, FAM81A, FAM81B, FAM86B1, FAM86B2, FAM89A, FAM89B, FAM8A1, FAM90A1, FAM90A26, FAM91A1, FAM9A, FAM9B, FAM9C, FHIP1A, FHIP1B, FHIP2A, FHIP2B, GARIN1A, GARIN1B, GARIN2, GARIN3, GARIN4, GARIN5A, GARIN5B, GARIN6, HYCC1, HYCC2, LOC102723451, MIMS1, MIMS2, NALF1, NALF2, PABIR1, PABIR2, PABIR3, RUMY1, RUMY2, RUMY3, RUMY4, SACK1A, SACK1B, SACK1C, SACK1D, SACK1E, SACK1F, SACK1G, SACK1H, SIRAL1, SIRAL2, SLX9, SPATA31F1, SPATA31F3, TIMCC, TSLIG3A, TSLIG3B, TSLIG3C, VCF1, VCF2, ZBED11, ZBED8L
